Paper: PMC5749411
Gene lists read by software from the paper's tables and supplementary files (Rummagene). Names were converted to human gene symbols, whatever the organism studied; row order is not kept.

Column: v1.xml-TABLE_4-Unnamed_6
Genes (6): CCL3L1 CCL5 CXCL12 GAS6 TGFB1 VEGFA
